Paper: PMC7957209
Source: Rummagene, which extracts columns of genes from supplementary tables. Genes are given as human symbols even where the study used another organism, and not in the table's order.

Column: JCMM-25-3019-s004.docx-0-Primer_Name
Caption: for their amplification efficiency and specificity. Sequences of the primers are listed in Table **S1**  Table S1  Click here for additional data file
Genes (5): EEF1E1 BBC3 TCEAL1 GAPDH PMAIP1
